Gene lists read by software from the paper's tables and supplementary files (Rummagene). Names were converted to human gene symbols, whatever the organism studied; row order is not kept.

Genes (6): CXCR4 PECAM1 IL6 VEGFA IL10 GAPDH
Column: 13287_2018_888_MOESM1_ESM.docx-0-Gene
Caption: Technologies, Austin, USA, and the primers (Invitrogen, Shanghai, China) are shown in Additional file **1**  Table S1. Primers used in this study (DOCX 17 kb)

Paper: PMC5948807
